Paper: PMC6565924
Gene lists read by software from the paper's tables and supplementary files (Rummagene). Names were converted to human gene symbols, whatever the organism studied; row order is not kept.

Column: Table_1.xlsx-Supplementary_Table_1-Unnamed_0
Caption: been previously suggested to be involved in the response to infectious diseases in turbot (**Supplementary Table 1**)  Click here for additional data file
Genes (32): SFXN1, FFAR4, ADAM8, PIBF1, RAB23, MSX2, PRXL2A, VDAC2, PLEK, PLAT, COMTD1, DMBT1, AKT3, CXCL12, ERLEC1, TRIM16, PSME4, CHUK, MAP3K4, AGT, BAG2, ALOX5, IFNGR1, DST, BMP5, CD300C, MARCHF8, MCPH1, ECHS1, RTKN2, MAPK8, EYS
